Gene lists read by software from the paper's tables and supplementary files (Rummagene). Names were converted to human gene symbols, whatever the organism studied; row order is not kept.

Genes (10): DUSP1, GADD45B, CXCR4, RGS1, IGLL5, PMAIP1, TPT1, JUN, NFKBIA, CCL3
Column: 40164_2023_382_MOESM4_ESM.xlsx-gene_list-Significant_genes_downregulated_in_IgM_MGUS_and_upregulated_in_WM
Caption: pre-B cells, pro-B cells and mature B cells based on the progenitor cell marker CD3**4**  Additional file 4. Differentially expressed genes of plasma cells

Genes (9): TNFAIP3, CIITA, CXCR4, MAP2K1, DTX1, TET2, SOCS1, MYD88, KMT2D
Column: 40164_2023_382_MOESM7_ESM.xlsx-supplementary_table-Unnamed_1
Caption: CD3 + CD19 + and CD3-CD19 + cells from 6 WM patients (Additional file **7**)  Additional file 7: Table S5. Mutation in the 6 WM patients

Genes (825): HLA-B, RPL24, PHACTR1, AOAH, YPEL5, RPL5, SYTL3, H1-10, BRD4, ECH1, H4C3, NIBAN3, RSU1, NDUFC1, MAT2B, LYAR, UBE2D3, RNASE6, UBE2E3, TGOLN2, LAPTM5, EIF1, JUN, HLA-DPA1, SERPINF1, H3-3B, ARHGEF1, VAMP2, CD46, LY6E, TMBIM6, PRDX5, RPS6, ALKBH5, MCL1, SLC25A37, UBA52, ATXN10, DDIT4, SELENOK, HEXB, BSG, NMI, MIF, MOB3A, DKC1, CDKN2C, FLNA, DDX5, HPCAL1, PPP2R5C, DNM2, PDLIM1, RNH1, SRP9, MZB1, SMCHD1, COX7C, KDELR2, PTPRC, RBBP4, RPS21, APMAP, RPL37, TRAT1, SRSF5, CMPK1, DCAF8, GPR183, SLC38A1, RPS3A, SRPK2, C1orf162, NKG7, MED4, C5orf15, EIF5B, BTG2, TSNAX, PAGR1, HLA-DRB5, HDIP1, COPB1, VPS51, UBAP1, ANP32B, RNASET2, CYRIB, SF1, FBP1, RPS15A, HERPUD1, FGFBP2, EPSTI1, WDR1, PLD3, S100A6, HCK, ATP5MJ, BLVRB, RPL38, CARMIL1, HMGB2, PCBP2, SSBP4, RIC3, RPL37A, PTGER4, RAB6A, NINJ1, CD47, SRSF2, RPS11, VCP, UBA2, USP11, CYB561A3, KLRC1, ARGLU1, PLSCR1, PSME1, CYBA, DERL3, SLA, LCK, EIF4H, CIAO2B, SYNE2, STOM, CAPG, TFEB, CDC25B, CIRBP, G6PD, PLAC8, SEC31A, IL32, RPS8, GNLY, GIMAP1, ERICH1, STK4, SIK1, RPS29, KRTCAP2, NPTN, CST3, CSTF1, TMX1, ARF6, RBMX, SNRPF, SF3B4, DDB1, NR1H2, RPS15, GNAI2, ARL5A, PDCD6IP, HNRNPH2, PELI1, FKBP2, RPS10, RNF114, SDHA, MT-ND3, SH3BGRL, UPF2, RPS13, SAR1A, ZFP36L1, SELENOT, CREM, SSR4, RPL32, CD83, MT-ATP6, GZMA, TBC1D10A, EVI2B, NRAS, CD200, PABPC1, TSPYL2, ANXA7, TM2D3, NUCKS1, BLNK, ARHGDIB, EIF5A, LENG8, SUN2, AHNAK, SERPINB9, NAPA, EEF1B2, CST7, CYBC1, COPB2, TLE1, CSDE1, PRRC2C, OAT, DNAJA1, CXCR4, RPS5, PLD4, TRA2B, RPL26, RPS16, PHF14, DAXX, AIM2, PIK3CD, ARHGDIA, RPS14, TSC22D3, TBC1D10C, HNRNPF, SH3BGRL3, RPS28, IL10RA, KLRC2, VPS37B, SF3A2, BZW1, SNX17, CD79B, DDIT3, UTS2, TCF4, AUP1, GSTO1, PPP2R1A, PRKAR1A, STMN1, GBP4, SFT2D1, RCSD1, CTSW, TOPORS, IDS, BOD1L1, STRAP, TMED10, PRSS23, PPDPF, MZT2B, GZMH, DENND1C, UQCRC1, PIM2, ALDOA, ATF1, SON, BBLN, TSPYL1, PDE4B, HDAC1, SOCS3, MTPN, C9orf78, PABIR2, HIGD2A, GPR171, TBX21, CCL3L1, SGSM3, LIPA, FGR, CD164, ANXA6, RCN2, RPL13A, PSMB10, MT-ND1, GAPT, GOLGA7, TAPBP, MANF, PMAIP1, ETNK1, TCP1, TMEM243, RPLP2, SH3BP1, MAP4K1, CITED2, PDIA6, BUB3, OSTC, GRHPR, PPP1R18, PARP8, HMGN3, CD74, SNX14, ITM2C, ARHGAP45, SRGN, MT-CO2, PSMA2, C1orf56, P4HTM, PRDX4, HBA1, RPL14, ALOX5, CD79A, AAK1, ATP1A1, MAPK1IP1L, TAP1, EWSR1, ERP44, HNRNPR, ACADVL, CLEC2B, SH2D1A, DUSP5, WDR45B, PPP1CC, GNG11, HLA-DQA1, BCLAF1, DNASE2, KLF6, HNRNPM, CASP8, HSP90B1, GORASP2, SLC2A3, SERTAD3, ATP2A3, SRRT, CTSS, SQSTM1, FAM204A, SASH3, METTL8, UQCRB, RIPOR2, RPS25, BHLHE40, CCZ1, TM9SF2, ARMCX2, PTGDS, RAB1A, CHST12, RPL28, BCL2A1, RPL29, LAPTM4A, GOLPH3, MAP3K13, PIM1, SAMSN1, RSRP1, RPL17, C12orf57, ALG5, PDIA3, TNFRSF14, RGS16, EID1, PRF1, APOBEC3G, RPS27A, VSIR, CD2, CLK1, ARRDC3, PSMB8, MRPS28, POU2AF1, TIMP1, MID1IP1, LCP1, RPL21, RGS10, C18orf32, NDUFA5, CXXC5, TSTD1, NFKBIZ, LAIR2, SAMD3, RPL36, SDF2L1, WIPF1, MAP7D1, RPL34, JUNB, DHRS7, RPL7A, CDC42SE1, ENO1, PARP10, PPIA, HLA-DOB, SPCS3, ITGB2, GCC2, FERMT3, IFT57, LPAR6, TYROBP, PDIA4, CANX, SRSF7, PSMC4, CDKN2D, IFNGR2, PRKCH, PKM, RPL35A, RBX1, TMED2, S1PR5, NSMCE3, ATP6AP1, FCMR, RASSF5, PSMA7, PSMD9, TMED9, TAGAP, GUCY2C, ID2, RPL23, GNG7, AREG, SOCS1, BMI1, GBP2, SRSF9, HLA-DMB, PCMT1, MSI2, TOMM7, POLE4, RPL30, RPL13, RHOH, HBA2, XBP1, PIP4K2A, RCAN3, RPS23, TMSB10, ADAM8, CD99, GMCL1, NDUFB8, CEBPB, RPS12, HBM, EIF4G2, TNRC6B, QRSL1, POLD4, FCRL2, NCOR2, PHF1, EEF2, SMARCB1, CD3D, ID3, OSTF1, BCAP31, PJA2, EIF3M, PNRC1, UBC, CD82, RPS4X, TPT1, MPEG1, ARL6IP1, CD3E, ZAP70, IFRD1, NHERF1, TNFSF9, HNRNPDL, SERINC1, MT-CO1, CASP1, F8A1, PSMB2, PPIB, S100A10, ARHGAP4, HLA-E, XRCC6, PFN1, RPL22, RPS24, FOSB, PPP1R15A, PPM1K, PTGES2, AP3S1, HNRNPK, DHX9, PRDM1, RPN2, LMO4, AAMP, RPN1, KLF2, RPS7, RXRB, YIF1A, CD1C, JUND, JADE1, POU2F2, ABHD3, RPL23A, SMIM14, RPS18, DNAJC3, EIF4A2, LAT, LMAN2, HMGN2, RPL18, HBD, DAZAP2, PFKP, TNFAIP3, ARID5A, MYO6, TBPL1, NACA, PDHB, DNAJB9, TAF7, AKNA, SELENOF, ZC3HAV1, IFI6, SPCS2, DSTN, HSPD1, EIF3H, ANKRD11, TNFRSF1B, UAP1, FAU, EVI2A, SBDS, LUC7L3, UXT, SOD1, RPL11, ANKRD12, MAN1A1, CD8A, MAL, RBBP6, BLK, FBXW7, TUBA4A, IDH3B, OSBPL8, CMC1, GZMK, NXF1, EPS15, ISG20, EIF4A1, RBM38, TAP2, ARF1, STK17A, LBR, PTP4A1, SRRM2, REPIN1, SKIL, PRR13, DUSP22, TGFB1, SRRM1, RPL6, CYTIP, MOB1A, CLIC3, FOS, CCNG1, PLEKHF2, ZBTB1, PLCG2, MYOM2, IARS1, GSTP1, ADGRE5, GADD45B, MVP, TMEM80, ANXA11, B2M, LRPAP1, ARF4, ITM2A, ADAM10, FCGR2B, ZFP36, CD8B, NDUFA7, UBQLN2, STAT1, HSPA5, CLINT1, MARCKS, ACTN4, GPR108, S100A4, GABARAP, CMC2, GZMB, ATP5F1E, VIM, FKBP11, RTF1, ZNF146, RPSA, CCL4, SAT1, XRRA1, MBP, S100A11, TRIM44, P4HB, SNX3, MNDA, PTPN6, RPL18A, MAGED2, RAB11B, GLIPR1, MYCBP2, ARF5, RAB5IF, P2RX5, RAP1B, RPS20, SUMO3, NR4A2, NCR3, PLP2, CHLSN, OGFR, RPLP1, TBCC, IDH2, DUSP1, RNF139, LPCAT1, UCP2, IER2, P2RY8, ZFP36L2, HNRNPA3, RALY, IL7R, RPL27, IFT27, TSC22D4, NOSIP, PPP1CA, GUSB, HNRNPA0, ANXA1, PAPOLA, KLRG1, SF3B1, B4GALT1, DPM2, MDH1, CNOT6L, CHKB, PARP9, OARD1, HLA-DRB1, RPL31, APPL1, DCK, CD9, RAB18, PAK2, GDI1, C12orf75, RPS27, TCF7, PSAP, DERL1, NUCB1, CD69, M6PR, ITSN2, NDUFA13, PRPS1, BEX3, FKBP8, CLIC1, MYO1F, ITGB1, ATF7IP2, SIGLEC10, GPAA1, EIF4B, MYDGF, YTHDF2, JCHAIN, COX4I1, HLA-F, TMEM259, SIPA1, PSME2, RGS1, PRKCSH, IDH3G, ZNF207, NIPA2, CAPZA2, ZYX, MDM4, ITM2B, SPON2, TSHZ2, RPL19, RAC1, CCL3, ANKRD28, CWF19L2, ETFA, LAMP1, LTB, RPL27A, UNC13D, COX7B, DUSP2, FYB1, SET, STK17B, TERF2IP, INSIG2, EEF1G, CASP4, SLC25A5, RPL9, RNF11, DNAJB11, DPP7, SSU72, HINT1, SELENOM, FCGR3A, RNF213, RPL35, NDUFA1, NAP1L1, CD72, COPE, SYVN1, PPP4C, HNRNPA1, NUS1, TSEN54, FCRLA, ACTR3, ELOVL1, CYCS, IL2RG, PA2G4, CFAP97, AHSP, CCND3, LRP10, CHST11, CCDC50, CCL4L2, CTSC, ALG13, HSPA9, FDFT1, IFITM1, MEF2C, CCDC88A, HNRNPU, CCL5, ACTB, RRAGA, LGALS1, MARCKSL1, YBEY, TMEM59, YWHAQ, TENT5C, BTG1, CTSH, ARID5B, TIAL1, HBB, SERINC3, TRAM1, ZNF791, SQOR, CLEC2D, SSR1, TLN1, RPL10A, MT-ND2, TSG101, HSD17B11, ATM, LAMP2, WBP2, RNF167, CDV3, RGS2
Column: 40164_2023_382_MOESM6_ESM.xlsx-WM_IgM-Unnamed_0
Caption: we validated that CD3 was expressed in a fraction of CD19 + cells (mean: 3.**6**)  Additional file 6. Differentially expressed genes of CD3+CD19+ cells between WM and IgM MGUS patients

Genes (67): TNFRSF14, CCND3, APC, NOTCH2, GNA13, KMT2D, CD28, PTEN, STAT5B, MYD88, ARID1B, SPEN, B2M, CD79B, ID3, ARID1A, PRDM1, TNFAIP3, CREBBP, MAP2K1, DNMT3A, XPO1, CHD8, SF3B1, KMT2A, PIM1, STAT6, SOCS1, IRF4, RHOA, NF1, BRAF, JAK3, KDM6A, CXCR4, BCORL1, CD79A, MFHAS1, BIRC3, EBF1, CIITA, CCND1, MYC, TCF3, EP300, IL2RG, ATM, ZAP70, CARD11, KMT2C, ITPKB, TP53, IDH2, EZH2, FYN, CD58, STAT3, TET2, BCL2, TRAF3, MEF2B, JAK1, IRF8, FOXO1, ARID2, PTPN1, NOTCH1
Column: 40164_2023_382_MOESM1_ESM.docx-2-Gene_list
Caption: Additional file 1: Table S1. Demographics of patients. Table S2. Summary and quality of sequencing. Table S3. Gene list of targeted gene sequencing panel

Genes (381): IQGAP1, HLA-F, TCEA1, BRK1, PSMB1, MT-ND2, UBALD2, RPS12, CYB561A3, MOB3A, ARRDC2, PIM1, PPM1K, RPS21, CKAP4, YWHAE, PMAIP1, TOR3A, JADE2, OAZ1, PRR13, ACTR3, YWHAQ, IGLL5, MYL6, RASSF6, RHOB, RPL7A, ERH, CD79A, BAZ2A, AHNAK, RPL37A, CYTIP, RPL18A, RPL15, HBB, MRPL54, RPS4Y1, XBP1, CREBRF, MS4A1, EIF5A, KMT2E, ARPC1B, RALGPS2, BCL2, ATP5MJ, HES1, SRSF2, RPS17, NFKBIZ, PIM3, HLA-DQA1, DNAJA1, TSTD1, SELENOF, EPC1, SRRM1, MIF, ZFAND5, SFPQ, RPLP0, S100A10, RPS28, JMJD1C, SRSF3, ARF6, RPS10, TPT1, ITGB1, PHACTR1, POU2F2, EIF1, CLEC2D, RSRC2, DDIT3, HBA2, MT-CO3, RGS16, PNISR, MT-ND1, TMSB4X, RPL37, SELL, CD52, RCSD1, IRF2BP2, NOL7, ATF4, EIF1B, TOP1, PABPC1, CUTA, HLA-DOB, GADD45A, C19orf53, RBM25, OSER1, RPL24, ARPC5, ATP5F1B, PRDM2, CCNDBP1, SYPL1, FKBP2, TUBB4B, HLA-A, PTPN1, IRAG2, HLA-DMA, ATP5F1A, DDX21, NFKBID, NCF1, PPDPF, CMPK1, HSD17B11, TNFAIP8, FOXP1, RPL27, SYS1, EEF1B2, YPEL5, CORO1A, SCAND1, YBX1, SF1, ENO1, YTHDC1, H1-2, MAP1LC3B, ARPC2, TMEM59, SUMO1, KRTCAP2, ARPC3, POLR2I, ZNF791, SYNGR2, TAF1D, DUSP22, EEF2, RPL22L1, TMT1A, BRD2, CRIP1, SOCS1, ATP6V1G1, IER2, RPL23, SNN, SP100, PKM, TNRC6B, IER5, RPS11, DBI, SEC61B, TRA2A, RPL41, BTG2, RAC2, PFDN5, MT-ND4L, PGK1, MRFAP1, MSI2, TCL1A, CXCR4, SKIL, LSP1, GMFG, RPL9, UPF3A, JUN, LDHB, EIF3E, APRT, SBDS, RILPL2, HLA-DQA2, CFL1, PBXIP1, HBA1, PPP3CA, TRAPPC1, MKNK2, CLK1, PSAP, FTH1, ATP5PB, RPL38, UPF2, SSR3, ARL6IP1, CD9, SH3BGRL3, PTPN6, ARL6IP5, RPL28, SMAP2, CFLAR, C12orf57, COTL1, RPL7, SLC38A2, RPS9, PRRC2C, RPS26, GADD45B, ATP6V0B, RPS16, SON, TPM3, NACA, CDC42EP3, IDS, SRRM2, CAPZB, CPEB4, MIDN, HLA-DQB1, CD83, UBE2B, KLF6, CALR, SELENOM, DUSP10, PCNP, CLMB, RHOH, HLA-DRB1, ARF4, PTMA, FAM133B, TBC1D10C, AKAP9, B2M, CLINT1, CALM2, PRP4K, NDUFC1, DDX17, CD164, RPS19BP1, CHLSN, YWHAZ, HLA-DPA1, BTG1, GTF3A, RACK1, TGOLN2, TMSB10, DDX3X, PTPRC, ST3GAL5, CDKN1A, NINJ1, PCF11, PPP1R15A, NSA2, MTDH, HSP90AA1, CCDC59, COPE, CD24, RPS5, COX4I1, CSDE1, ARPC5L, IL2RG, ICAM3, MT-CYB, EEF1A1, ATP2B1, CDV3, TRAF3IP3, RGS1, ACTB, ANXA11, TACC1, SAT1, MYL12B, RPL30, NFKBIA, FBXW7, ALKBH7, RBM39, HLA-E, IRF8, COX7A2, CAP1, TUBA4A, S100A6, SF3B5, CD74, EIF3M, EIF3D, UBC, CIRSR, DDX6, C6orf62, LMNA, HNRNPK, DNAJB9, CCND3, PPP1R18, SNRPD2, ST6GAL1, LMO4, NUCKS1, TOMM20, CD1C, SNX3, H1-10, FUS, SRP9, HMGN1, RPS2, LTB, HLA-DMB, NDUFB1, TRA2B, EMP3, ATP5ME, HLA-DRA, RNASET2, GDI2, CARMIL1, CD53, IRF1, UBA52, SQSTM1, EVI2B, REL, TCF25, HCK, TAGLN2, GHITM, YBX3, RAP1B, NR4A2, RSBN1, PHF1, ARL4A, FAU, TLE4, EIF5, ACTG1, PELI1, RPLP2, JUND, RPL21, TOMM7, MYL12A, FXYD5, PFN1, CNOT1, TUBA1B, DRAM2, ATP6V0E1, HLA-C, HLA-DPB1, RPL4, ZFP36, SNX2, YY1, NASP, EIF4G2, CD82, CD79B, S100A4, RPL12, ARHGDIB, SET, CCNL1, TMEM156, BBC3, FNIP1, NUCLEOLIN
Column: 40164_2023_382_MOESM3_ESM.xlsx-WM_IgM-Unnamed_0
Caption: pre-B cells, pro-B cells and mature B cells based on the progenitor cell marker CD**3**  Additional file 3. Differentially expressed genes of mature B cells

Genes (607): NBPF14, UPF2, BCL2, MYCBP2, RPS19, HNRNPM, NFKBIA, HCLS1, SARAF, MT-CO2, PCNP, BDP1, REL, DDX24, PGK1, KLF6, TXNIP, GPBP1, PRR13, RPL5, RPS8, USP34, TNFRSF13C, HNRNPF, FOSB, SERBP1, CD48, MT-ND3, MT-ND1, PRDX5, EEF1B2, LSP1, LDHA, CCNH, LAMTOR5, CALHM6, RPL35, ARL6IP4, SEC62, ENO1, SLC25A5, SMAP2, SRSF10, GAPDH, DNAJA1, RPL4, SWAP70, RPL22L1, RPLP2, TRA2A, BCL2A1, POLR1F, JUN, CMPK1, LY86, TCOF1, EZR, HNRNPDL, PPIB, LAMTOR1, SLTM, TUBA1A, TMEM258, FCRL1, TLE4, NAP1L1, HNRNPR, CCR7, MTPN, ATP5MJ, SHOC2, LIMD2, ARPC1B, HLA-DQB1, SKIL, ATP5MG, IER2, EIF1AX, GTF3A, HLA-DRB1, CMTM6, NFKB2, MYL12A, ZFC3H1, RALGPS2, IDI1, RPL38, ARL6IP1, CAPZB, C11orf58, DDX6, SSR4, EEF2, TMEM59, COX7A2, RPL39, RPS24, RNF19A, ERH, CAST, JUND, ATP6V0E1, GPSM3, S100A6, SELENOF, PMAIP1, AFF3, PSMB1, WSB1, SNX3, RPS15A, IER5, DHX36, ATP5PF, RPL13, RBM38, RPL36A, PNN, TMEM107, CD74, CSRNP1, BASP1, TLE5, SMCHD1, CD79B, CHD4, PPM1K, PELI1, CHD1, IQGAP1, TSPYL2, TAF1D, RPL9, GSTK1, IFRD1, HLA-DQA1, ATP5F1A, CYRIB, AKAP13, RAC2, RAP1B, PTPN1, COX6B1, CDKN1A, EIF3D, SLC2A3, PABPC1, TUBB4B, TOMM20, PAIP2, HSP90AB1, LCP1, CLEC2D, RPL26, HNRNPA1, CHCHD2, MEF2C, PRRC2C, TMEM123, ZCCHC7, NIBAN3, RNASET2, RPS29, AFF4, YWHAQ, PHF20, TCF4, EIF5A, NPM1, ANKRD44, FCMR, RESF1, STRBP, HMGN1, APEX1, HLA-DMB, CAP1, DDIT3, SPCS1, RSL24D1, PAK2, RPL18A, PRDM2, MYADM, CD79A, XRCC6, RPSA, TNFAIP8, TUT4, MCL1, JMJD1C, DDX21, SF1, PCF11, CDC40, GMFG, AREG, RPL23A, IDS, NDUFB9, CD53, EGR1, RABAC1, NDUFB8, RTF1, HLA-DPA1, PHACTR1, BRD2, JTB, ATF7IP, H1-2, HSP90B1, RSF1, CSDE1, RPL30, ATP5F1B, HMGB1, C12orf57, ZNF644, HMGB2, PRPF38B, DAZAP2, RPL24, CCDC59, DDX17, RPL12, SRRM2, RHOH, HSPB1, APRT, PARP14, NDUFA11, WHAMM, ARL6IP5, TMEM156, AKAP9, ERP29, TPT1, ANKRD11, RAN, IFT57, HNRNPUL1, HNRNPA3, PARK7, EIF1, RPL31, HBA1, IRF2BP2, RPS10, TAGLN2, RAB11FIP1, RPS27, CCT4, COX5B, SEC61B, RPL27, ATP5MC3, MT-ND5, RTRAF, SNRPE, RPS25, RPL37A, SRSF11, HNRNPK, CD24, ZFAND5, PRDX6, NDUFA3, RPLP0, GGNBP2, NDUFS5, MYL6, RPS16, RPL19, COPS9, PPP3CA, SPCS2, EIF4G2, RHOB, GNLY, VDAC2, CD22, MRPS21, TMSB4X, ITSN2, ATP2B1, SNRPB, RPL22, MT-ND4, NR4A1, TNRC6B, CD83, STK17A, RSRC2, OFD1, RBM23, ARLN, SET, DUSP1, ARHGDIA, RPL14, HLA-B, ATP5IF1, NFKB1, ZFP36, RPS12, BPTF, ZNF791, UBE2N, HNRNPA0, ARID5B, SLC25A3, PSMA7, CCNL1, NEDD8, MTDH, NXT1, RPL37, IKZF3, ARL4A, POU2F2, PRP4K, MYL12B, IL4R, EML4, RBM39, PKM, NR4A2, SF3B6, CRIP1, BANK1, FNIP1, SP110, RPL41, PKIG, USP12, B2M, RPL32, ARF1, ENY2, KRT10, EIF4A2, SKP1, EVL, CUTA, PPIG, PTGES3, HLA-C, CCNI, CD55, RPL36, YTHDC1, TSC22D3, PDIA3, NSD3, IFITM2, EIF1B, KDM6B, S100A10, EPC1, ARF6, PDE4B, CD99, NOP53, SSR2, SELENOT, HLA-DPB1, HSP90AA1, LRRFIP1, ZNF706, CXCR4, DDX3X, EIF5B, ATP5MF, ATP6V0B, SH3BGRL3, CENPC, LY6E, CIB1, OAZ1, PRR7, PFN1, GDI2, PSMA2, ROCK1, TACC1, DDIT4, PCBP1, YME1L1, USP16, USP8, CORO1A, UFC1, INTS6, MIF, PIK3IP1, ZFP36L1, TSPYL1, VAMP2, LAPTM4A, FXYD5, PTPN6, SELL, HNRNPA2B1, SAP18, YPEL3, VPS13C, SLC25A6, KLF2, ARHGDIB, SRRM1, CNBP, NDUFA1, CDC42SE1, CDC42SE2, RPS4Y1, CIRSR, ATP6V1G1, UBL5, FOS, NUCKS1, VPREB3, SP100, RPL18, COX7A2L, RPS26, POMP, RPS7, MT-ND4L, MIDN, KRR1, CWF19L2, ENSA, CLIC1, PSMB9, CFL1, SUMO2, ZNF331, UVRAG, PNISR, RPS28, UBA52, FOXP1, HMGN2, DNTT, MKNK2, PEBP1, SEC61G, UQCRQ, DRAP1, NKG7, C9orf78, SUMO1, RPS23, RBM3, NUCLEOLIN, SAT1, RPS17, SBDS, ISCU, RPL27A, GABARAPL2, ELF1, BBX, RBM25, SRSF9, CD47, GSTP1, RANBP1, TUBA1B, ACTB, STK17B, ACTR3, MARCKS, EIF3E, EIF3L, IL2RG, CCND3, TLE1, GADD45B, NDUFA13, HLA-A, RASGRP2, PPP1R15A, RPS21, IRF8, UCP2, ORAI2, KTN1, RPL7A, ZBTB20, FCER2, TNFAIP3, HSPA5, COXFA4, SLC38A2, SSU72, ARPC2, YBX3, ACTG1, HNRNPD, SCAF11, CDC37, SRSF2, SFPQ, H4C3, CIRBP, RPS15, SP140L, PSMB8, NDUFB2, SUB1, MT-ATP6, EID1, HSPA8, ITM2B, LGALS1, RPL13A, COX6C, RPL7, BCLAF1, UQCR10, PRDX1, TMBIM6, DDX46, BCL11A, CD37, FAM133B, HLA-DMA, PCM1, WDR74, SOD1, ADAM28, FNBP4, CNOT1, TCF25, RPL23, PSAP, S100A4, SERF2, AMD1, TMBIM4, ZFP36L2, RPL35A, H1-10, SNRPD1, NFKBID, UQCRFS1, MT-ND2, SON, LDHB, RPS20, CD69, MDM4, PLPP5, TRA2B, ATP5PO, GCC2, LAMTOR4, PPP1CA, MAP3K8, TRMT112, FNBP1, RNMT, PSME1, MT-CO1, ARID4B, EIF5, YWHAZ, SYNGR2, MIS18BP1, GUK1, FUS, HLA-E, RPL17, SH3BGRL, BIRC3, PNRC1, EIF3H, H2AZ1, RPL29, UBB, EIF3M, CALM2, LAPTM5, GPR183, DEGS1, HBB, TOMM7, SRP14, HBA2, NSA2, RPL28, FAU, COTL1, UBE2D2, CHMP1B, CYLD, COPE, PTMA, KMT2E, RPS11, JCHAIN, SRGN, UBE2D3, HLA-DRA, BTG1
Column: 40164_2023_382_MOESM3_ESM.xlsx-IgM_NC-Unnamed_0
Caption: pre-B cells, pro-B cells and mature B cells based on the progenitor cell marker CD**3**  Additional file 3. Differentially expressed genes of mature B cells

Genes (540): CLEC2D, IKZF1, POU2AF1, PPM1K, PTGES3, RPL13, BRD2, ITM2C, GGNBP2, CNBP, NDUFB7, DDX5, NR4A2, PSMB8, C12orf57, LRPAP1, PRP4K, ATP5IF1, TMED10, LAPTM4A, HLA-DRB1, SON, SF3B5, RPL12, GADD45B, CDC42SE2, SYS1, RGS2, CD63, ADD1, TRMT112, ARHGDIA, ZFAND6, LYL1, APBB1IP, PHF20, SAT1, SMAP2, ATF6B, COXFA4, VOPP1, PARP14, NDUFB4, NDUFC2, ANAPC11, TOR3A, POU2F2, SMCHD1, MYL12A, STK17A, MRPL54, CMTM6, CXCR4, JUN, CDKN1A, OCIAD2, RAB11B, HVCN1, RPLP0, PHF1, TMED9, UQCRB, UPF3A, COX6A1, TRIR, MEF2C, CFLAR, PTP4A2, AURKAIP1, BTG2, CRIP1, KRTCAP2, DCTN3, RSBN1L, SMDT1, HES1, PSMB4, MIS18BP1, PBXIP1, CSNK2B, GABARAP, ITM2B, MYDGF, ST3GAL5, CD55, TPT1, CD24, FCRL1, ARL6IP4, CD69, NBEAL1, MSI2, PLAC8, TMEM14B, MPHOSPH8, HLA-A, FCRLA, TUBA1A, PCBP1, DDX24, DDIT3, SF3B2, UQCRFS1, RPS8, CHD1, LMO4, RPSA, PPP1CA, SEC11C, RPS27L, CLMB, ALOX5AP, TXN, RACK1, PHACTR1, ERP29, HLA-DQB1, RPL38, NOL7, P4HB, LITAF, PRELID1, IER2, RPS25, HLA-E, YY1, RPL29, TMEM123, FCGR2B, ANKRD44, MAP3K8, LY86, TUFM, HLA-DRA, LIMD2, IDS, ELOVL5, RCSD1, RPL27, NAA10, AMD1, RPN2, PNRC1, CUTA, TAF1D, CALHM6, DUSP2, RPL18A, PET100, RPL37, NME3, TUBA4A, FNBP4, LSM2, TMT1A, MRPL55, PLPP5, MYL6, MTPN, ATF4, ZFAND5, YPEL3, RHOH, TMCO1, UVRAG, RNASET2, LDHB, UBE2B, TNFAIP3, JTB, LRRFIP1, JCHAIN, CELF2, TLE5, ARF1, GSTP1, RGS16, EIF5A, PKIG, NDUFB11, ZFP36, PSAP, RPS5, ARRDC2, SUB1, DAD1, WDR83OS, RPL32, C19orf53, GNB2, BASP1, SKP1, PTMA, COX4I1, CALR, EID1, SLC38A2, MRPS21, FAM174C, CHLSN, COX8A, SNX3, RPS7, GUK1, ARID5B, LMNA, LSP1, LTB, MT-ND3, HAX1, BCL2A1, CYLD, NR4A1, HCK, IRF8, DEGS1, ITSN2, CDC40, USP12, RSBN1, HNRNPH1, FOS, PNISR, RPS13, HERPUD1, NDUFAF8, NINJ1, TXNIP, SRSF2, RPS12, ADAM28, ARF4, FCRL2, SPCS2, NDUFB10, XBP1, CD79B, EZR, PQBP1, ZBTB20, PSMC5, BZW1, CIRBP, RPS11, RPL30, SEC62, NDUFA2, IER5, DUSP10, MRFAP1, FTH1, CXXC5, CKAP4, PSMD8, CD52, ZFC3H1, NDUFA11, ELOB, RNF19A, TNFRSF13B, HNRNPDL, CENPC, SELL, PSMB9, UQCRQ, FOSB, SLIRP, LTAP1, SEC61B, NDUFB1, RIPOR2, RPL4, RPS29, YME1L1, TMEM59, CD53, RPS15A, CLINT1, RPL15, COX7A2L, RPS9, UQCR11, ATRAID, IRAG2, ARHGAP24, ENSA, CDC42EP3, OFD1, JMJD1C, TMSB10, SLC2A3, PIM1, RASSF6, LCP1, RPL14, PRDX1, NDUFC1, BDP1, SSR3, PKM, RPL26, HSP90AB1, RPL31, MTDH, DDX21, BCLAF1, RPL39, PPDPF, RPL27A, H4C3, TRA2A, TRAM1, CREBRF, FOXP1, ACAP1, CYB561A3, RPL19, SSR1, STX7, ATP5F1A, TSTD1, HLA-F, HLA-DQA1, PIK3IP1, PDIA3, ISCU, ALKBH7, IQGAP1, EEF1A1, HLA-B, CD79A, CD82, POLR2I, CPEB4, RGS1, DUSP22, SRSF3, EGR1, TMED2, RCN2, FAM107B, PSMB3, PYURF, PSMB6, SELENOM, HNRNPF, DBI, RPS21, LY6E, SUPT4H1, SRP19, NSD3, SLC38A1, ZNF331, GCC2, SRGN, FIS1, VAMP2, CYBA, MYCBP2, POLR1F, CCNH, RNMT, PRDX2, SSR4, CD47, TCOF1, COPS9, H1-2, OCIAD1, ATP5ME, HSP90AA1, JADE2, RBMX, CD74, CCND3, CHMP1B, ARLN, DUSP1, RPL18, ITGB1, BLOC1S4, SERF2, SRP14, RPL21, UBL5, RAC1, POLR2L, ARL6IP5, GADD45A, RPL22, CKLF, NDUFS7, ZFP36L1, TAGLN2, CD48, ST6GAL1, ELF1, DNAJB9, HNRNPD, NBPF14, H3-3A, RPL13A, HLA-DMB, EVL, SYK, TFEB, CD9, B2M, RPL23, KDM6B, BAX, RASGRP2, SRSF7, YBX1, SPCS1, IFRD1, HSPA8, RILPL2, HLA-DPA1, GADD45GIP1, HLA-DQA2, SEC61G, CLIC1, KMT2E, PRMT1, SRSF6, BRK1, PDIA6, NDUFA13, HSP90B1, PPIB, FBXW7, YWHAE, PPP1R18, SQSTM1, SNRPN, STAT3, UFC1, ATP6V0E1, HSPB1, RPL36AL, RPS24, NASP, TPI1, RPLP2, SNN, RPS20, ATP5MC2, IFT57, CARMIL1, SCAND1, ARL4A, SRP9, PRR7, HLA-C, RPLP1, PPP1CC, RPL22L1, MARCKSL1, BLK, HSPA5, UCP2, NR3C1, IDI1, TMBIM4, RPL6, DNTT, UQCR10, PDLIM1, RPS23, NAP1L1, ATF7IP, PFN1, LAMTOR5, DYNLL1, SUMO2, SMARCB1, SELENOT, VIM, NIBAN3, PTP4A1, REL, MZB1, KRT10, BSG, RPS17, FCER2, CD83, PIM2, AFF3, SKIL, NDUFA1, H2AZ1, BCAP31, TSPO, CD44, PPP3CA, CCNL1, TMEM107, CCR7, ATP6V0B, WHAMM, TUBB, SP100, AREG, GPR183, RAB11FIP1, MYADM, NFKB2, RPS19BP1, MAF1, TCL1A, SP140L, ERH, EAF2, CD1C, SRSF9, PARP1, RPL28, REEP5, IL4R, SSR2, HLA-DPB1, NT5C, PABPC1, RBX1, SF1, TSPYL2, BBC3, RPS2, MOB3A, TMSB4X, SOCS1, RHOA, CLTA, NFKB1, PMAIP1, IGLL5, FKBP2
Column: 40164_2023_382_MOESM3_ESM.xlsx-WM_NC-Unnamed_0
Caption: pre-B cells, pro-B cells and mature B cells based on the progenitor cell marker CD**3**  Additional file 3. Differentially expressed genes of mature B cells

Paper: PMC9936698 (part 2 of 2)
